Paper: PMC11083461
Gene lists read by software from the paper's tables and supplementary files (Rummagene). Names were converted to human gene symbols, whatever the organism studied; row order is not kept.

Column: animals-14-01370.nxml-Table_3-Gene_Name
Genes (10): ACTC1, PRR32, MYL4, MYL5, DPYSL5, DEFB1, NR4A3, POSTN, COL2A1, S100A7
